Paper: PMC10894237 (part 18 of 23)
Gene lists read by software from the paper's tables and supplementary files (Rummagene). Names were converted to human gene symbols, whatever the organism studied; row order is not kept.

Column: 41467_2024_45902_MOESM10_ESM.xlsx-Tab3_GSEA_GMT_Gene_Set-Unnamed_386
Genes (44): EEF2, DCTN1, PGM2L1, FLI1, KRT28, ARCN1, MAOA, SPAG1, PTP4A2, ZNF324B, RPS4X, RPA1, FLRT2, MFGE8, MND1, MAP4K4, FNIP2, MARCKS, PDLIM1, PLD1, CDC42, RHOH, FUS, TDO2, TANK, PTPRD, PABIR2, POLR1B, MEP1A, ITGAV, ZNF24, NLRP8, BCAS1, UBASH3B, HLX, DYRK1A, H3C8, NR2F1, LYN, GTF3C3, YWHAE, IGSF21, CARD8, ADCY9

Column: 41467_2024_45902_MOESM10_ESM.xlsx-Tab3_GSEA_GMT_Gene_Set-Unnamed_387
Genes (41): PSMF1, PITPNC1, TGFA, BHLHA15, SUMO1, KRT33A, FZD10, ZNF281, LYSMD2, E4F1, DCTN2, NPM1, MELTF, ARHGAP8, TCAP, AKR1C3, FBXL16, SCARA3, PTGFRN, YWHAB, P4HTM, UBE2C, STIP1, ACO1, AMER2, ZMYND19, HNRNPM, COXFA4L2, MEP1B, TANK, IDUA, RNF224, VIM, H2AC8, LGALS3BP, ATP8A1, SPATA7, MAP3K12, ZBTB16, POLR1C, UTP3

Column: 41467_2024_45902_MOESM10_ESM.xlsx-Tab3_GSEA_GMT_Gene_Set-Unnamed_388
Genes (43): HSPB8, ESYT3, EAPP, UCK2, NUMB, PTPRR, UBE2G2, RPRD2, GGA2, NR2F2, TGFB1I1, POLR2A, FAM89A, TGFB1, MFSD12, ADAMTS4, NOSIP, MAD2L1, THBS1, PHEX, MEPE, PTBP2, POLR2H, RPS6KA5, SACK1D, PYCARD, MAP3K2, TTLL1, NIT2, RPL35A, SMARCD1, DCTN3, E2F7, PPP4R2, EMC9, TFDP1, ZNF318, ARL9, ZC3HAV1L, A1BG, KRT35, PM20D2, LIMK2

Column: 41467_2024_45902_MOESM10_ESM.xlsx-Tab3_GSEA_GMT_Gene_Set-Unnamed_389
Genes (43): H2AC25, HES1, UHRF1, NR3C1, LAPTM4A, KCTD2, MFRP, MGAT4A, BMP3, COL8A1, ZEB1, PTPRF, TFPI2, BACE2, FAM161A, DCTN4, ZDHHC13, DHFR, METRNL, OASL, POLR2B, TNFAIP3, FOXO6, TSPYL5, EBNA1BP2, MAN2A1, CPLX2, TM4SF20, KRT33A, COLGALT2, AGPAT5, NDRG1, PCMTD2, RPS19, TBP, KRT36, MAP3K6, DLX1, MYO18B, ZWINT, EEF2K, MAN1A2, BTBD7

Column: 41467_2024_45902_MOESM10_ESM.xlsx-Tab3_GSEA_GMT_Gene_Set-Unnamed_390
Genes (41): VAMP7, DCTN5, KRT37, MICAL1, SLC7A5, VRK1, ABCC9, ITPKA, COPG1, NRG1, GSTM4, TFPI2, ECD, MYO1B, MAP7D1, MMD2, POU3F3, RNF135, POLR2C, MANEA, SPON1, MCUB, CDKN1A, FBLIM1, RPS14, TM6SF1, URB2, NRP1, TMEM50A, H2AZ2, ACTR3C, DLL4, AMER1, ORC3, ZNF221, XPA, SVIL, COPS3, FAM162A, TFRC, STX16

Column: 41467_2024_45902_MOESM10_ESM.xlsx-Tab3_GSEA_GMT_Gene_Set-Unnamed_391
Genes (38): NRP1, PRR16, POLR2D, AIM2, PANK3, MANF, DCTN6, EPN1, NELFE, USP32, MAPK1IP1L, PCNA, DUSP6, HEATR1, PTPRG, ECT2, USP10, SBF2, TMEM132E, MCOLN3, SLF2, ARHGAP1, IQGAP1, NDUFA2, C6orf132, CHST11, KRT38, PNMA3, DNMT3A, TGFBI, ZNF274, PTP4A2, IGFBPL1, MID2, TMEFF2, BLTP3A, MMP20, CPLX1

Column: 41467_2024_45902_MOESM10_ESM.xlsx-Tab3_GSEA_GMT_Gene_Set-Unnamed_392
Genes (39): NTN4, ZBTB34, YWHAG, MMP21, USP36, ZNF280C, DUSP4, ADAP2, IL36A, MAP2K3, ENPEP, ALOX5AP, FKBPL, CKAP2, NR2F2, DZANK1, PARP9, PHGDH, MINPP1, UBR2, TNFRSF1A, CES2, COX7A2L, ZBTB38, TAFA5, POLR2E, DYNC1H1, ADNP, LIMS1, BUB3, KRT40, EDC4, PLIN2, OGFRL1, LANCL3, DDB1, TMEM132B, MAPKBP1, ETNK1

Column: 41467_2024_45902_MOESM10_ESM.xlsx-Tab3_GSEA_GMT_Gene_Set-Unnamed_393
Genes (40): ABHD14A-ACY1, THBS1, MMP26, CYRIB, EVL, DDN, FAM163A, MITF, STING1, ANKRD9, MAPRE1, TMEM63A, PTTG1, UTY, NTNG1, SLC2A9, USP44, DEK, POLR2G, EED, POP4, HBA2, KRT71, DARS1, PPP2R3A, MOSPD1, MAP2K6, KRT20, H2AC11, TAX1BP1, NAV3, RRAGC, STOM, ZNF37A, CADM2, BACE2, GABRA2, DEXI, TRIM71, HNRNPK

Column: 41467_2024_45902_MOESM10_ESM.xlsx-Tab3_GSEA_GMT_Gene_Set-Unnamed_394
Genes (41): UBE2A, PLCE1, SYT12, LTA4H, MAP7D1, TMEM41B, RANGAP1, RCOR1, NTN1, TMEM37, APOL3, BET1, SINHCAF, TSPAN7, CALCOCO2, REPS2, UHMK1, EEF1A1, MARVELD1, ETS1, THBS1, SYK, MMP27, ATF6, POLR2H, MARCHF8, KRT73, EGFR, DDOST, NTSR1, HOXA5, MLANA, BGLAP, TLK1, ZNF551, EXTL3, ARG2, UTP11, PARN, APOBEC3C, GSC

Column: 41467_2024_45902_MOESM10_ESM.xlsx-Tab3_GSEA_GMT_Gene_Set-Unnamed_395
Genes (41): GPR157, CRHR1, DDX1, MYDGF, NUAK2, MORC3, PLK1, TAC1, ACTB, SHISA2, CSMD1, TNC, POLR2J, NT5E, DIDO1, AVPI1, TSKU, DLST, SLC9A3, HPD, MLIP, C16orf46, ZNF629, MATN2, PIMREG, POLR2I, KRT74, TMEM132A, MAPKAPK3, CDC42BPB, HEG1, EEF1G, MOGAT3, UTP15, ALKBH5, FYN, ADGRV1, DGKI, FAH, MFSD6, ARHGAP15

Column: 41467_2024_45902_MOESM10_ESM.xlsx-Tab3_GSEA_GMT_Gene_Set-Unnamed_396
Genes (40): C6orf120, SLC30A5, PHLDB2, KNDC1, HSPA8, CALCRL, ANKRD20A1, MAPKAP1, NXT2, UTP20, OR10H3, TREX2, TLE1, MMP8, CHRNA9, GRB10, PGR, DDX10, EEF2, IFI27L2, SVIL, KRT75, PUDP, MAPRE1, ARL2, EIF5, TNFSF15, POLR2L, NAP1L4, AGTPBP1, MMP2, MBNL1, MSC, TMEM164, MORC1, CXCL11, IGFBP5, MASTL, ZNF75A, AEBP2

Column: 41467_2024_45902_MOESM10_ESM.xlsx-Tab3_GSEA_GMT_Gene_Set-Unnamed_397
Genes (39): DDX11, FAM76A, MASTL, POLR3A, LRSAM1, ZNF850, HSBP1, VSIG10, TMEM121, ZW10, TACC3, TMEM178B, EEFSEC, ZMYND15, MARCHF2, PCNP, PCSK6, WDR36, IDI1, CPEB2, SCIN, ABCB1, QSOX1, GTF2A2, MAN2B1, PDE4DIP, MRGPRD, TNNT1, C1S, MEGF8, KRT76, MMS19, NBPF3, NFIX, OSGEPL1, ATAD2B, ST6GAL2, OAS2, WASHC5

Column: 41467_2024_45902_MOESM10_ESM.xlsx-Tab3_GSEA_GMT_Gene_Set-Unnamed_398
Genes (40): POLR3C, SRPX2, PIAS1, TUBGCP5, PGBD5, APCDD1L, DVL2, ACVR1, ZNF404, LHX8, DTNA, MRGPRX1, RASSF3, DBT, EBF1, RNFT1, CYP1A1, BACE2, ASB8, INPP5B, DDX18, TMEM230, EFTUD2, IL13RA1, MOAP1, ZNF852, IGIP, FAM76B, KRT76, KRT77, ITPR1, TOX2, WDR62, MEOX1, OASL, STARD13, USP53, TNNT2, MBP, LILRB3

Column: 41467_2024_45902_MOESM10_ESM.xlsx-Tab3_GSEA_GMT_Gene_Set-Unnamed_399
Genes (40): SUDS3, GOLGA8B, RPL6, ZNF557, ZNF891, PRAC1, TNFAIP1, NPAS2, PNP, EHMT1, SIX6, EXTL3, DDX19A, SACK1D, HOOK2, TRDN, TUSC1, KRT78, GRB14, H4C3, P4HA1, PAQR3, TWF1, CDK19, PSD4, MRGPRX2, WDR74, IFT46, ULK3, POLR3H, MUC5AC, TRIO, MOB1B, ANKRD16, ZDHHC13, MCM10, TMT1A, OPRD1, ZFR, ODF2

Column: 41467_2024_45902_MOESM10_ESM.xlsx-Tab3_GSEA_GMT_Gene_Set-Unnamed_400
Genes (39): HVCN1, GRK5, MRGPRX4, ZRANB3, CREB1, NR1H4, FOXD1, RGS3, WFS1, TCF19, FZD1, METTL9, ZNF326, WRAP53, SKIL, OTUB2, MOB3B, MCM4, POLE, RAB40C, KRT82, EIF1, DDX19B, OSMR, SMAD5, FAM91A1, ZNF280D, KRCC1, TRHDE, LAMP2, COQ6, STIM2, ZIC1, RNF10, ITPKA, TNFRSF9, GTF2E2, POLR3K, LIMCH1

Column: 41467_2024_45902_MOESM10_ESM.xlsx-Tab3_GSEA_GMT_Gene_Set-Unnamed_401
Genes (39): MPC1, POLRMT, SLC30A2, BIRC3, OXSR1, PGF, TNFSF15, EIF1AD, BCL2L1, TRIB2, KRT84, MNT, NKX3-2, H4C13, MCM2, ZKSCAN5, MS4A10, NNAT, SPRED1, ZDHHC13, MAFB, CASP1, MSX2, TAB2, WSB2, FANCA, DDX20, KLHL41, SERPIND1, LOXL2, ATF1, ACOX3, H2AC17, MFAP3, MCM8, ZYG11A, BCAR3, ESCO2, KLK10

Column: 41467_2024_45902_MOESM10_ESM.xlsx-Tab3_GSEA_GMT_Gene_Set-Unnamed_402
Genes (38): KCNK13, EIF1AX, OXTR, SLC33A2, AADAC, SPTLC2, GPT2, AKAP11, TOMM70, FBXL7, TIMM22, NONO, SMAD1, DDX21, SORBS1, KLHL12, VGLL4, ME1, MPPED2, CDC42, IHH, GPR176, PAM, PLD1, TRIM35, CDV3, FANCD2, MS4A13, WTAP, TMX3, FBXO7, CLASP1, POP1, ARK2C, HMGCL, KRT85, RORA, NUDCD1

Column: 41467_2024_45902_MOESM10_ESM.xlsx-Tab3_GSEA_GMT_Gene_Set-Unnamed_403
Genes (38): POP5, TOR2A, TWSG1, POT1, TMEM37, PAPPA, BAP1, WNT11, GPR3, MPZ, AHR, BRCA1, KRT86, COL3A1, FANCG, STK39, SUGP2, BCL2L11, DDX23, MED10, EIF2B1, WWC1, GOLM2, TRPM4, CCNB2, ETS2, MS4A5, CTNNBL1, PRKX, SLC38A10, GPR88, TRAK1, DMAC2, ANKMY2, COMMD10, GLRA1, HLA-B, CHTOP

Column: 41467_2024_45902_MOESM10_ESM.xlsx-Tab3_GSEA_GMT_Gene_Set-Unnamed_404
Genes (38): SLC6A11, XPO5, TNFRSF11A, EMILIN2, PSMD12, SORD, CYB5B, NUP93, PPA1, EIF4G2, CTSB, FANCI, PEX5, NCKAP1, FNTA, ARPC2, NEO1, PAPPA2, KIRREL3, STAT1, MGLL, MESD, TSPAN11, ATOH8, ACVRL1, MREG, CTR9, DDX24, ATP11B, TBC1D19, EIF2B2, POLE3, UTP23, NT5DC2, RDH11, MSGN1, BRAP, KRT9

Column: 41467_2024_45902_MOESM10_ESM.xlsx-Tab3_GSEA_GMT_Gene_Set-Unnamed_405
Genes (38): CGNL1, STIL, LAMC1, TMEM18, PARM1, FER, PDK4, EIF2B3, CCNG2, FAR1, TMEM222, SHOX2, BARD1, DPM1, MAP3K20, DDX1, MAP3K2, SEMA6D, WDR33, NAA20, MEGF10, BAG3, TBPL1, TSPAN13, SH3GLB1, MSI1, MXRA7, PPAN, TK1, SPON1, DDX27, ATP2B4, KCNC2, MGRN1, MT1B, KRTAP1-1, DDX3X, MGST1

Column: 41467_2024_45902_MOESM10_ESM.xlsx-Tab3_GSEA_GMT_Gene_Set-Unnamed_406
Genes (39): HLA-DQA1, UBQLN2, DDX21, SYNC, FSTL1, TMOD3, PMFBP1, DOK6, TIMCC, YWHAZ, TRIB2, PUM2, FARSB, ZCCHC4, MSI2, GAGE5, ACSL4, MTNR1B, KRTAP10-1, EIF2B4, TSPAN31, NANOS1, PARP3, TEX19, MIPEP, CEBPA, MICAL2, ELAVL2, CRLF1, UBE3D, ZC3H13, PPAT, SPTLC1, TGFBR2, SIAH3, MAN2A2, ATP6V0A4, DDX41, TBL1XR1

Column: 41467_2024_45902_MOESM10_ESM.xlsx-Tab3_GSEA_GMT_Gene_Set-Unnamed_407
Genes (38): UGT3A1, PPIL2, SNX19, PBX1, DNA2, ZCCHC8, ZNF257, IER3, MUC17, TRIM29, KRTAP10-10, EIF2B5, MICALL2, SRRM1, MT-CO1, IFT27, NDFIP1, MARCHF3, SRI, NIN, METAP1, ST6GALNAC6, IGFBP1, TCF12, IGFBP3, PREX1, CHODL, PARD3, BHLHE22, EID1, PCSK6, FAS, PDE6B, DDX42, DDAH1, ASH1L, NIFK, SPINT1

Column: 41467_2024_45902_MOESM10_ESM.xlsx-Tab3_GSEA_GMT_Gene_Set-Unnamed_408
Genes (38): CLNS1A, DDX46, WNT1, GNE, FASTKD3, ITGA1, MMGT1, RAI14, TSC22D1, PCDH10, CABLES2, PSAT1, PDLIM5, GAS1, MXI1, BCL10, ANXA2, RPGR, PRSS2, UHMK1, JAK1, ARHGAP20, PPP2CA, SCFD2, SPRED1, RBM12, NCAPD3, GNG11, MUC7, UTP18, TSC22D3, TRAP1, KIFBP, CDK16, KRTAP10-11, ZMYND11, EIF2S1, MLEC

Column: 41467_2024_45902_MOESM10_ESM.xlsx-Tab3_GSEA_GMT_Gene_Set-Unnamed_409
Genes (39): MYBPC3, SYTL3, DHX9, MRTFB, MMS22L, MMP3, KIF4A, ZNF121, UPP1, MLKL, SIX2, TTLL12, CSH2, PCDHB3, DDX47, WDR1, EOGT, PTPA, SORCS2, ARFIP1, TMSB15A, SLK, PGM5, ELP3, RBX1, KRTAP10-12, IDE, EIF2S2, PDE3A, ELAVL3, MYC, VPS13C, ZSWIM6, POLG, DSG2, LIMA1, NOAZFP, FBXO22, TULP3

Column: 41467_2024_45902_MOESM10_ESM.xlsx-Tab3_GSEA_GMT_Gene_Set-Unnamed_410
Genes (37): CNTNAP5, ANKRD46, SOD1, PPP4C, RIOK3, ECHDC2, MOB3B, BRD2, SSX2, SRGN, FBXO28, MYH10, UHRF1, DDX49, PCDHGA11, ZNF142, SPTSSA, FRMD3, CTR9, COL4A1, RB1, CA12, COL15A1, BIRC5, COMP, KRTAP10-2, ZNF444, EIF2S3, UTS2, RPRML, MYF5, RGMB, DZIP3, MLPH, ADGRL1, RRAS, GBF1

Column: 41467_2024_45902_MOESM10_ESM.xlsx-Tab3_GSEA_GMT_Gene_Set-Unnamed_411
Genes (37): DDX5, SERPINE2, RCCD1, FBXO43, MYH14, CDKN1B, PPWD1, VLDLR, WDFY2, DCUN1D3, FOXK1, ZNF512B, MND1, FAM89B, PCDHGA7, USP3, BABAM2, RIPK3, KCTD2, EPRS1, LANCL1, MOB3C, NUDT21, ARMC9, PARM1, VIL1, SCMH1, FEZF2, TAB2, FOXN2, EIF3A, KRTAP10-4, MTPN, ZNF239, NANOGNB, UBA2, RNF38

Column: 41467_2024_45902_MOESM10_ESM.xlsx-Tab3_GSEA_GMT_Gene_Set-Unnamed_412
Genes (36): BTBD10, PHLDB1, PILRB, DDX51, HNMT, INPP4B, RNF32, PCDHGB4, POC1B, ZNF331, RYBP, SASH1, GPD1, RBBP4, EIF3B, SLC30A2, NIPSNAP2, PLK4, ZNF281, NUDT21, PREB, CD180, CYP19A1, HERC1, MOB4, NANOS2, MYO5B, IRF2BPL, TGDS, PCBD1, TKTL1, KRTAP10-5, MYLIP, FBXO5, UBE2G2, CMPK2

Column: 41467_2024_45902_MOESM10_ESM.xlsx-Tab3_GSEA_GMT_Gene_Set-Unnamed_413
Genes (38): MOG, CTH, TAF9B, TTYH3, MMP19, EGR2, ZFAND2A, SH3KBP1, PCOLCE, KRTAP10-6, UBE2A, WFDC1, MAP3K2, MPP1, EIF3D, UCK1, CDC123, UBE3C, SNN, SOX1, OXSR1, PSMD11, DAPK2, SLC9A2, LRPPRC, RASGEF1A, NCR2, SNRNP70, TOP1MT, MAGEA6, PRELID1, PRP4K, ZNF544, GATA2, MYO10, DDX52, SLC7A1, FCGRT

Column: 41467_2024_45902_MOESM10_ESM.xlsx-Tab3_GSEA_GMT_Gene_Set-Unnamed_414
Genes (38): MPP7, WT1, MID1, LAMP2, GRAMD2B, TIPIN, KRTAP10-7, RBAK, MRFAP1, FDX1, NDST4, HSPA1A, NUAK1, SP140, COL9A2, ATP6V0C, PRPS1, CYCS, PHTF2, EXOSC2, MPHOSPH10, PRIM1, EIF3I, SRP14, PLXNA2, CDK18, ATP6AP1, NEUROD1, NOSIP, MYO16, TGIF1, NEXN, UGGT2, PDCD1LG2, ZNHIT6, DDX54, CAMK1, DDX3Y

Column: 41467_2024_45902_MOESM10_ESM.xlsx-Tab3_GSEA_GMT_Gene_Set-Unnamed_415
Genes (36): BTAF1, FEM1B, MPHOSPH6, ADCY8, UCP1, COL4A5, SUPT6H, ZWILCH, MYO1D, CAD, DCLK1, MRTFA, MYO18B, LIMK1, SNRPD2, PCCB, TMEM64, ZNF93, ADAMTS18, MSL1, KRTAP10-8, MAP2K5, PDE1C, NSMCE1, TANK, DGCR2, SEPHS1, VEGFA, DDX55, PRMT1, YPEL5, MRFAP1L1, C1S, EIF3J, RAB6C, NEUROD2

Column: 41467_2024_45902_MOESM10_ESM.xlsx-Tab3_GSEA_GMT_Gene_Set-Unnamed_416
Genes (36): ZBTB16, CFL2, RGS4, MPZL1, C6orf120, KCNK4, ZBTB26, NEUROD4, TIMP3, MYO5A, RAG2, FEN1, GNG2, EIF3M, NCBP2, ARFIP2, SLC9A2, PDGFB, CRIM1, OTOP2, IGFBPL1, LUM, PRMT3, SETD7, PRMT5, LIMCH1, AGO2, VEGFA, C4orf46, MRPS27, KRTAP10-9, NUPR1, DDX56, LARP7, CDC45, QPCT

Column: 41467_2024_45902_MOESM10_ESM.xlsx-Tab3_GSEA_GMT_Gene_Set-Unnamed_417
Genes (36): BBOX1, POU3F1, WNT4, EIF4A1, NEUROD6, MSH3, SLC24A3, CAAP1, GIGYF1, ABCG2, SHC1, FGF13, PRPF19, UBB, VNN1, BAZ1B, KRTAP11-1, DDX59, MIS18BP1, BEX4, MYOM2, ALOX5AP, TRIM72, MRPL1, SLC11A2, TMED7, UBE3A, CLEC14A, TLE3, PRPF6, ITPRID2, PDGFC, ZC3H13, SEPHS1, RHOXF2, HOXB7

Column: 41467_2024_45902_MOESM10_ESM.xlsx-Tab3_GSEA_GMT_Gene_Set-Unnamed_418
Genes (36): CHST11, BUD23, MAPRE2, NAGA, PDGFRB, ME3, F2RL1, TUFT1, NEO1, CADM2, HHAT, RECQL4, FBXL8, DDX6, MARCKS, UNKL, ZCCHC12, NMU, MRPL14, ATRAID, NEUROG1, FH, CXCL14, FAM217B, KRTAP13-1, PRPF31, WNT5A, WNK1, ZNF195, NFYA, COL22A1, EIF4A2, OAS1, SRP9, MST1R, FTSJ1

Column: 41467_2024_45902_MOESM10_ESM.xlsx-Tab3_GSEA_GMT_Gene_Set-Unnamed_419
Genes (36): SYN1, PARN, PRPF38A, CLDN12, NOS1, OXSR1, NKX2-1, KRTAP13-2, TPPP3, MRPL15, NANOS1, OGDH, VSTM1, CHMP1B, EIF4A3, ZDHHC21, SIRT5, ZNF143, MTA3, PKIA, TLE5, DPY19L2, KLHDC2, SPAG1, ATP5PF, PDLIM5, MAB21L2, EMILIN3, WDR45, SCAMP5, DENR, FIGNL1, UPP1, NUCKS1, POU3F2, CLNS1A

Column: 41467_2024_45902_MOESM10_ESM.xlsx-Tab3_GSEA_GMT_Gene_Set-Unnamed_420
Genes (36): NKX2-2, EHHADH, IDO1, CA11, EDN1, CLDN1, PPCDC, NAT16, PRPF38B, MRPL18, ATP2A2, CIB4, PDLIM7, EIF4B, STX8, COBLL1, GFPT2, CNOT4, DERL2, CPT2, GBA2, SOX21, ABHD4, SOX14, SUCO, FBXO28, ZNF703, MTDH, KRTAP13-3, TASP1, NCOR2, FJX1, ABTB2, CDKN2C, WFDC13, BTF3

Column: 41467_2024_45902_MOESM10_ESM.xlsx-Tab3_GSEA_GMT_Gene_Set-Unnamed_421
Genes (36): ZC3H12A, FLI1, NPY1R, EIF4E, MTMR11, BTG1, ASPNAT, ZNF711, TIMELESS, SCAPER, GPR174, UBE2H, SLITRK4, PIK3CD, NDUFV2, PIK3CB, TMOD2, MCM6, GNA13, NLRP4, PDZD2, MRPL19, PRPF4, IL1RAPL2, CD69, ZNRF3, PYY, RBM41, SOCS6, ESS2, KRTAP13-4, PARM1, GLUD2, SEC61A1, HSPA4, STARD13

Column: 41467_2024_45902_MOESM10_ESM.xlsx-Tab3_GSEA_GMT_Gene_Set-Unnamed_422
Genes (34): PRELP, HSD17B11, KRTAP15-1, USP1, PRPF8, LETM2, PSMF1, HOXD8, ZNF91, STIP1, PEX5L, BLID, MRPL22, DHDDS, EIF4G1, SRSF11, ENDOD1, TLX2, LINGO1, POU4F2, KLHL21, NLRP5, ZIC2, HMGB2, MTMR9, ELAPOR1, ZMYM1, SH3BGR, ACOX3, ZC3H13, COTL1, NDN, DNAJC17, PLP2

Column: 41467_2024_45902_MOESM10_ESM.xlsx-Tab3_GSEA_GMT_Gene_Set-Unnamed_423
Genes (36): RHBG, ZSWIM6, SORBS1, NLRP8, HOXB3, IRAK3, CCND1, FLRT2, NDC80, PEX19, NBR1, GRPEL2, DHFR, BARX1, ING3, MRPL27, ZNF697, TNFRSF10B, COX16, NDUFAF4, PINK1, EML3, RPS15, NKPD1, PLIN2, PREX1, ZBTB35, KRTAP17-1, MTPN, PSMA1, EIF4G2, NUP210, TXNDC12, IREB2, DRAM2, SLC31A2

Column: 41467_2024_45902_MOESM10_ESM.xlsx-Tab3_GSEA_GMT_Gene_Set-Unnamed_424
Genes (34): INSIG2, STX18, WT1, SH3GL3, CTCF, PIP5KL1, C9orf40, GNG11, TUFM, EIF5, KRTAP19-3, GJB2, NUP35, ZNF655, MTPAP, IFI44, DNAJC10, PRRC2C, SYT11, PSMA2, ZWILCH, MED29, TMEM130, MUC1, IL24, MOCS2, TMPO, NECAB3, FNIP2, MRPL30, DHODH, NLRP9, ATF2, TEAD1

Column: 41467_2024_45902_MOESM10_ESM.xlsx-Tab3_GSEA_GMT_Gene_Set-Unnamed_425
Genes (34): B4GALT6, HMX2, NCOA6, NEDD9, PDE6D, ZNF10, SORCS1, CDC25A, RRP1B, ADAMTS15, NELFCD, DHPS, INSIG1, PITX1, RFX4, TXNRD2, MRPL35, KRT32, MVP, RIMOC1, COPZ1, EFTUD2, EIF5A, MAP3K2, INPP4B, WDR73, PSMA3, LRRC10B, FNTA, NMS, HSF2, CLDN12, LNX1, KRTAP23-1

Column: 41467_2024_45902_MOESM10_ESM.xlsx-Tab3_GSEA_GMT_Gene_Set-Unnamed_426
Genes (33): AUTS2, HSD17B11, KRTAP26-1, NOTO, ALAD, MRPL36, DUOXA1, ELN, TEDC2, PSMA4, MFGE8, POP4, PRKCB, VIPR2, DERA, MYEOV, KCNH3, VEGFC, PDHB, PKP2, SLC2A4, DHX15, PTDSS2, CENPF, WEE1, PLXNA2, NHLRC3, GIN1, FOXM1, DNAJC22, LYPLA1, SERPINB1, EIF5B

Column: 41467_2024_45902_MOESM10_ESM.xlsx-Tab3_GSEA_GMT_Gene_Set-Unnamed_427
Genes (28): BLTP1, GM2A, MCMBP, ZEB2, MYLK, KRTAP3-2, PFKFB3, MRPL39, PTGDR, NCKIPSD, DPH2, BRWD1, DUSP6, PLAGL1, PSMA5, SEC62, DHX16, FOXF2, NHSL1, EIF6, FOXRED2, HAS3, ACVR2B, HLA-B, NOX3, PPP3CA, MT1X, ARHGAP12

Column: 41467_2024_45902_MOESM10_ESM.xlsx-Tab3_GSEA_GMT_Gene_Set-Unnamed_428
Genes (33): SAR1A, SERINC3, SLC25A28, CHD2, MRPL4, ASXL1, NRXN1, PRDM2, CANX, ELAC2, SRRT, DHX33, SOCS3, ARFGAP1, FRMD5, PPIA, PLAU, KRTAP4-11, PSMA6, NKAIN1, FBXO39, NAMPT, FHL3, RSPRY1, CRACDL, MYO18A, CSMD3, NPFFR1, SETD7, MIF, SAP30BP, EPB41L4B, CUL3

Column: 41467_2024_45902_MOESM10_ESM.xlsx-Tab3_GSEA_GMT_Gene_Set-Unnamed_429
Genes (31): CDR2L, RPIA, RRAGA, LRRC58, SLC24A3, ADA, CDCA5, RYR3, ITGA4, TCN1, ZSWIM5, GTF2B, ELL, GTF2IRD1, SPOCK3, NR2F2, PLAUR, PTPRU, NKAIN4, CGN, NPHS2, B3GALNT2, TSPAN8, KIZ, MRPL41, PSMA7, MYO5B, KRTAP4-12, PCED1A, MRM2, DHX36

Column: 41467_2024_45902_MOESM10_ESM.xlsx-Tab3_GSEA_GMT_Gene_Set-Unnamed_430
Genes (33): TTC23, RRP7A, RABL3, DHX37, PLCB3, TRPC5, TOPBP1, USP16, FUBP1, MRPL42, PPP2R3B, PSMB1, CAPRIN1, DYNLRB1, KRTAP4-2, NKX2-5, ELP2, SPOCK2, PPM1K, MYO9A, NTN1, NCOA3, HMMR, HSD17B3, HDAC5, SGSM3, MRPL52, GDI2, HSP90AB1, CTF1, NPSR1, SNX9, MAPK8IP1

Column: 41467_2024_45902_MOESM10_ESM.xlsx-Tab3_GSEA_GMT_Gene_Set-Unnamed_431
Genes (31): VIRMA, ST6GAL1, STK26, ANKRD46, NPVF, PLIN3, KRTAP4-4, IFI6, DNAJC6, NOTCH3, DPF3, MZT1, ODC1, TCF7L2, NMRK2, MUTYH, ABCC2, SVBP, MRPL47, MAN1A2, BFAR, DHX8, QRFPR, TPP2, HRK, CRYZL1, LRRC28, ME1, ELP4, PSMB2, TRIM22

Column: 41467_2024_45902_MOESM10_ESM.xlsx-Tab3_GSEA_GMT_Gene_Set-Unnamed_432
Genes (31): MT1B, CDKN2C, GPR18, ELP5, MYOD1, NAA30, GEMIN6, WBP1L, SZRD1, PLK2, SLC7A5, KRTAP4-7, NR2E1, GLIS2, BCAS3, MRPL50, DHX9, MEF2A, CENPV, ADM, IL15, NPAS1, NDUFA5, PTH2, SRSF10, SERPINB8, DPYSL3, SLC9A9, MCM5, PSMB3, ZNF684

Column: 41467_2024_45902_MOESM10_ESM.xlsx-Tab3_GSEA_GMT_Gene_Set-Unnamed_433
Genes (31): ABCA2, CDR2, PLOD2, PDZRN3, MAP3K8, BRCA2, NAP1L1, KIAA1614, DUSP12, ELP6, GABRB3, NOL4L, APP, CHSY1, G2E3, OC90, MMP3, DICER1, NSDHL, DACH1, CCNL2, LMAN1, NPM3, TF, TBCA, HOXC12, MRPS12, PSMB4, NATD1, MAPK8IP1, KRTAP5-2

Column: 41467_2024_45902_MOESM10_ESM.xlsx-Tab3_GSEA_GMT_Gene_Set-Unnamed_434
Genes (32): DIDO1, GLG1, TC2N, SNTB2, KDM6A, EBI3, C12orf57, APOBEC1, STMN2, C5orf34, PMAIP1, NR4A1, ZNF367, KRTAP9-2, CKAP5, GABPB1, NEDD4, NAP1L5, RASSF4, FCRLA, OLIG2, EMC3, WT1, PSEN2, MRPS15, DUSP16, PPL, SLC40A1, PSMB7, HECTD1, HBA2, DGUOK

Column: 41467_2024_45902_MOESM10_ESM.xlsx-Tab3_GSEA_GMT_Gene_Set-Unnamed_435
Genes (31): PHGDH, TNNT1, EMC4, STC1, LHX5, TPSAB1, BZW1, RNF223, NR4A3, OLIG3, ADAMTS6, VDR, UTP25, PSMC2, CC2D2B, GMPR, THOP1, SYNPO2, NAPG, HOXA9, PML, SKIC3, PDK4, DNAJB4, ZNF165, MRPS18C, HEATR6, GALK2, KRTAP9-3, CSNK2A2, ADRB3

Column: 41467_2024_45902_MOESM10_ESM.xlsx-Tab3_GSEA_GMT_Gene_Set-Unnamed_436
Genes (31): STMN3, MRPS2, ZNF317, RAI2, NAV2, PSMC3, DUS1L, ZDHHC21, SSRP1, SERPINE2, PCYT1A, ADCY9, GART, RMI1, NEUROD1, GRIK3, DIMT1, KRTAP9-4, SPDYE3, ABCC2, NRG3, TRUB1, SNRPB2, TRIM52, PNPLA2, SLC45A3, VAT1L, OPALIN, H2AC12, EMC7, NEURL1

Column: 41467_2024_45902_MOESM10_ESM.xlsx-Tab3_GSEA_GMT_Gene_Set-Unnamed_437
Genes (30): OPN5, SCN4B, ENO1, SLC1A4, SHC3, TRAK1, H4C5, RAB6A, PSMC5, GATA3, SPARC, PODXL, ARHGAP5, MEIS2, GABRA4, LALBA, RBBP4, STARD7, ATXN7L3B, NSG1, NCF2, MRPS23, GON7, JADE2, UBE2C, METTL22, DIS3, COL4A1, PCK2, GID8

Column: 41467_2024_45902_MOESM10_ESM.xlsx-Tab3_GSEA_GMT_Gene_Set-Unnamed_438
Genes (31): MED12, MAN2A1, AMOT, OR10A2, MAPK13, POSTN, PTGFRN, NUP210, MRPS28, EPRS1, TFRC, CSRP2, NDFIP2, DMAP1, HAPSTR1, LBX1, SSBP2, PAX3, ZNF480, GCH1, GABARAPL1, BCCIP, MYO1A, OTOP1, LYAR, PSMC6, GLO1, ZBTB42, KIAA0040, LRRC8C, NUP58

Column: 41467_2024_45902_MOESM10_ESM.xlsx-Tab3_GSEA_GMT_Gene_Set-Unnamed_439
Genes (29): PSMD1, MRPS30, NDRG4, PDXDC1, APH1A, RIMS2, DMRTA2, LOXL2, GDAP1, SLC30A8, AASDHPPT, OR10A4, CSNK1E, POU2F2, DVL3, TMEM174, RTL4, LSM3, ERAL1, NXN, NFIA, EPAS1, CTTN, CCDC90B, MFSD1, AREG, LCN9, DSC3, MAP2

Column: 41467_2024_45902_MOESM10_ESM.xlsx-Tab3_GSEA_GMT_Gene_Set-Unnamed_440
Genes (31): DNAJA1, PSMD11, NEDD4, GDE1, RORA, OR10A5, LCT, NTN1, GPER1, ZNF275, PPP1R3E, OAT, CASC3, MEX3C, MRPS35, NTMT1, ERCC2, CDC25C, PPARG, SLC25A15, OXSR1, LNX2, SOX11, PMEL, CYP4F11, SLIT1, CMC1, INHBB, SMG1, ZNF420, RNF2

Column: 41467_2024_45902_MOESM10_ESM.xlsx-Tab3_GSEA_GMT_Gene_Set-Unnamed_441
Genes (30): PPP1R13L, RAD51AP1, KGD4, MTCH2, UQCRC2, OCA2, MAPK11, ALX4, FAT3, SFXN1, HOXA9, ERCC3, CEMIP2, CENPW, GDI2, NEDD4L, ZNF703, OR10H1, RYBP, LGALS13, DNAJA3, PSMD12, CHRD, ENOX2, NFKBIA, ODC1, CXCL3, VAPB, KNSTRN, SRSF7

Column: 41467_2024_45902_MOESM10_ESM.xlsx-Tab3_GSEA_GMT_Gene_Set-Unnamed_442
Genes (28): MAGEH1, MRTO4, SOD2, FLRT3, OAT, OGDHL, POU3F1, CHST15, NEU1, PTGR1, LGALS14, DNAJC11, SDC1, KCNC4, DUSP22, HIP1R, ACTN3, JMJD1C, OR10H2, TMEM9B, PSMD13, SLC25A37, AURKA, SKAP2, GEMIN4, OMA1, ERCC4, PPP4R1

Column: 41467_2024_45902_MOESM10_ESM.xlsx-Tab3_GSEA_GMT_Gene_Set-Unnamed_443
Genes (31): COPS5, TMEFF2, PSMD14, ERH, SCNN1G, SLC22A3, PAPOLA, MAML1, GEMIN5, KHDRBS1, MMP16, BTG2, CACNA1G, MSH2, CPEB2, LHFPL5, NF2, EHMT2, DNAJC17, PPIF, MIB2, ART3, OR10H3, PRDM1, PARP1, UCP1, EMB, OLFM2, UBAC1, RFPL4A, GLIS3

Column: 41467_2024_45902_MOESM10_ESM.xlsx-Tab3_GSEA_GMT_Gene_Set-Unnamed_444
Genes (30): PRDM8, DNAJC8, SLC48A1, UBFD1, TRIM62, OR10J1, DSCAML1, OPLAH, CACTIN, MAP3K2, NFE2, GALNT2, NKX2-2, CZIB, TMX1, GEN1, GOSR2, CRYM, MSX1, ESF1, EDN2, PFN2, SPAG5, RET, MXD1, PSMD3, PRKG1, SLC2A3, LHX3, PPP3R1

Column: 41467_2024_45902_MOESM10_ESM.xlsx-Tab3_GSEA_GMT_Gene_Set-Unnamed_445
Genes (27): ETF1, OSBPL1A, PSMD4, OAF, KATNA1, LHX5, GFM1, NFE2L3, HOXA3, SLCO4C1, SEMA3A, DNAJC9, AP5Z1, PLK1, ERLIN2, DNAJC24, SPRR1A, ITGA9, SGSM2, CLIC4, LTB, SERPINB4, UBXN7, OR10R2, NECAB1, NFYB, MTCH2

Column: 41467_2024_45902_MOESM10_ESM.xlsx-Tab3_GSEA_GMT_Gene_Set-Unnamed_446
Genes (28): MADD, EWSR1, APOC2, RBMS3, CLNS1A, DGKZ, NFIA, DNLZ, ADD1, MTDH, ARHGEF3, WNT16, DISP1, DOP1A, CMTM7, SELENON, PRKCB, OR10S1, AKR1B1, NEFL, LIM2, AP1S3, GFM2, NAA10, EBP, TRIM7, CCN2, PSMG3

Column: 41467_2024_45902_MOESM10_ESM.xlsx-Tab3_GSEA_GMT_Gene_Set-Unnamed_447
Genes (28): RBBP6, BIN1, CENPU, PNO1, FBLN2, LIN28A, OR10X1, TRIM74, SCNN1G, OSTM1, PRTFDC1, SYNGR1, EXOC1, ACOX2, TNFRSF11B, LSM12, SORBS2, KCNJ3, DNM1, GFPT1, SEMA6D, DICER1, NFIB, PTPN23, MTFMT, ATP5IF1, RAD21, EIF5B

Column: 41467_2024_45902_MOESM10_ESM.xlsx-Tab3_GSEA_GMT_Gene_Set-Unnamed_448
Genes (30): PACSIN2, PRKAR1A, GDI1, GGA2, ARHGAP6, PUF60, LIPM, OR10Z1, TAP1, TNNC1, ROR1, MTFR1, RPL22L1, ZKSCAN2, PFN1, SRD5A3, PPP2CA, UNC5C, CANT1, UCP2, XRN2, NFKBIE, SNRPC, DNM1L, PSG5, EXOC2, PPM1E, HOXA1, DNAJB6, NCAPD2

Column: 41467_2024_45902_MOESM10_ESM.xlsx-Tab3_GSEA_GMT_Gene_Set-Unnamed_449
Genes (29): PRDX1, VSIG10, DHFR, PWP2, SGPP2, COL4A2, MYCN, PFKFB4, NME7, IQGAP1, PTPRD, DNM2, TOP1, TRIM59, OR11A1, HS3ST4, BIRC5, ILF2, TNFAIP3, CADM3, COL18A1, PSME1, PAEP, INCENP, HBA2, AGBL5, EYA4, EXOC4, GHITM

Column: 41467_2024_45902_MOESM10_ESM.xlsx-Tab3_GSEA_GMT_Gene_Set-Unnamed_450
Genes (29): MYLK, LIMK2, COLGALT2, RIMKLA, NRN1, EXOC5, DUOX1, IL36G, DOK6, OR12D2, PAG1, NRBP2, CDK12, ADGRE3, LIG1, DNMT1, CDRT4, BCLAF1, PTGFR, BAHD1, LRIT1, CEP41, GINS1, SAT1, RBBP8, NSMCE1, C11orf24, MT1H, HSPA13

Column: 41467_2024_45902_MOESM10_ESM.xlsx-Tab3_GSEA_GMT_Gene_Set-Unnamed_451
Genes (28): CACNA2D2, NSA2, MCM4, EXOSC1, NAB2, NSF, DNTTIP2, PARD6G, RABGGTB, OR12D3, HELB, UGT1A7, KLHL35, CDH5, HACD4, RIMBP3B, LRIT2, CD55, DBN1, PGLS, MYO5A, PITPNB, GINS2, SAA1, TRIM36, HSF2, SERINC3, COL3A1

Column: 41467_2024_45902_MOESM10_ESM.xlsx-Tab3_GSEA_GMT_Gene_Set-Unnamed_452
Genes (29): ERGIC2, ACYP1, BHLHE23, ADARB1, LRRC10, NPTX1, EXOSC10, OR13C3, GINS3, ZDHHC5, SDK1, EID1, MAST4, NSMCE4A, EIF5A2, RACGAP1, DOHH, CKS2, INPPL1, UBL3, ZMYM3, PAX3, PTPRN, OTULINL, NDUFA13, PTGS2, UBE2F, UGT1A1, N4BP2L1

Column: 41467_2024_45902_MOESM10_ESM.xlsx-Tab3_GSEA_GMT_Gene_Set-Unnamed_453
Genes (30): FOXL1, NAA15, MKS1, RADX, LPIN1, MIPEP, IKZF1, NT5E, GINS4, PCMT1, PSME4, EXOSC2, ZNF48, LENG8, DOLK, RNF128, TACSTD2, C2orf69, GGT1, SEL1L3, LUZP4, OR13D1, SMNDC1, GFPT1, PTX3, UGT1A4, RAD21, RAPSN, NUP160, SPSB1

Column: 41467_2024_45902_MOESM10_ESM.xlsx-Tab3_GSEA_GMT_Gene_Set-Unnamed_454
Genes (30): CIDEB, TCF20, BMPR1B, COX6A1, DDX42, TP53, ARL6IP6, PPP1R15A, OR14A16, GALC, RAD51C, LYZL1, GLE1, SUN3, MIOS, PCSK9, TM2D3, NUDT22, DONSON, SLIT1, PVR, ZNF423, GPR12, FRZB, UGT1A8, NAA25, SLBP, FBP2, TRPC5, EXOSC3

Column: 41467_2024_45902_MOESM10_ESM.xlsx-Tab3_GSEA_GMT_Gene_Set-Unnamed_455
Genes (28): COL6A2, NECTIN2, EXOSC5, OR1A1, NUFIP2, FDXR, LYZL2, TPM4, DTX3, SSRP1, NAE1, GNB5, GLOD4, DPAGT1, UGT1A9, TSLP, KIF15, HERPUD1, TRMT2A, LAMC2, PJA1, RAD51D, RBFOX2, PDE3B, FTO, PSMD8, TPCN1, GDA

Column: 41467_2024_45902_MOESM10_ESM.xlsx-Tab3_GSEA_GMT_Gene_Set-Unnamed_456
Genes (30): NAMPT, EXOSC7, RAE1, PDGFD, IRX3, GAS2L3, NUP155, PXDN, PCK1, TOPORS, PCNX4, ADAMTS6, GLRX3, PEG10, TMEM18, UGT1A6, CDIP1, KCNC2, SPAG6, TSPAN6, AURKB, DPH1, NPM3, OR1A2, ELOC, CASKIN2, LYZL6, RFWD3, TMED10, USP42

Column: 41467_2024_45902_MOESM10_ESM.xlsx-Tab3_GSEA_GMT_Gene_Set-Unnamed_457
Genes (29): BRCA2, CDKN1C, KERA, NXT2, SCTR, THAP1, LAMA2, FGFBP1, TSC2, UGT1A5, QSOX1, BOLA2, PDK4, ROCK2, EXOSC8, RGS3, SSU72, SRRM2, NCS1, CDH7, KATNB1, B2M, MAGEA10, OR1B1, RAN, DPH2, ABI2, PLEKHG4, COLGALT2

Column: 41467_2024_45902_MOESM10_ESM.xlsx-Tab3_GSEA_GMT_Gene_Set-Unnamed_458
Genes (30): UGT1A10, TTC39C, NPNT, RASSF8, RANGAP1, MAGEA11, EXOSC9, ENC1, OR1D2, MIGA2, GMCL1, FH, PDZRN3, NDUFAF4, KRT34, FBXL8, CSRP3, OASL, CRISPLD2, RAB23, CCNE2, USB1, KIFC3, QKI, G0S2, DPH3, THAP11, CELF3, COX11, DIPK2A

Column: 41467_2024_45902_MOESM10_ESM.xlsx-Tab3_GSEA_GMT_Gene_Set-Unnamed_459
Genes (30): MAF, OAT, MYBL2, RAB27B, MAGEB1, NDUFB3, PLXND1, MYOF, LPXN, EFHD2, EZH2, OR1E1, MYB, DPH6, GMNN, TNFAIP3, SREBF2, KCNS3, CUEDC1, HACD3, HMGN4, HOXD13, CDH8, PEBP1, RARS2, LAMB3, UGT1A3, UNG, SFRP5, HMGN2

Column: 41467_2024_45902_MOESM10_ESM.xlsx-Tab3_GSEA_GMT_Gene_Set-Unnamed_460
Genes (29): HPCAL1, SELENON, TXNDC9, OTOP1, EIF4G1, NDUFS6, H2AC18, FAF2, OR1E2, CDH11, RAB3B, CACFD1, PELI2, DPM2, BIN1, CEPT1, CAV3, NT5C, TPD52L1, MAGEB10, NR2F2, TAGLN3, FBXO9, HIGD1B, RBBP6, RYBP, GNB4, OAZ2, UNKL

Column: 41467_2024_45902_MOESM10_ESM.xlsx-Tab3_GSEA_GMT_Gene_Set-Unnamed_461
Genes (28): IL36RN, SLC25A25, SLF2, RBM14, OBSCN, KCNQ3, ACADSB, OTUD7B, BAZ1A, PFKFB2, POLR2H, ARRDC3, KCND3, RAPH1, OTUD4, BAMBI, PHF21B, MAGEB18, NDUFV3, MTMR6, DHX30, GNL2, EXO1, MAGED2, CFAP91, DPPA2, OR1G1, CKLF

Column: 41467_2024_45902_MOESM10_ESM.xlsx-Tab3_GSEA_GMT_Gene_Set-Unnamed_462
Genes (28): RARRES1, WDR5, ZSWIM3, CXCL14, COL7A1, COL14A1, PDAP1, POT1, PGBD5, IGF2BP3, BNIP3, DPPA3, TSSK6, FAM204A, OR1L6, RBM17, CDKN1C, GORASP2, CCBE1, ATPAF1, RCE1, ACTB, OCEL1, ZNF77, KCNH1, MAGEB3, NEDD4, ZNF117

Column: 41467_2024_45902_MOESM10_ESM.xlsx-Tab3_GSEA_GMT_Gene_Set-Unnamed_463
Genes (29): PLAAT4, ATP1A3, NOP14, SPCS3, GLG1, TGFBR2, MRFAP1L1, MIMS1, RBM8A, CHFR, JUN, MAGEB4, OVOL1, DPPA5, NETO2, PHACTR1, PAX7, NEUROG1, OCRL, GOT1, H3C4, RSAD2, OR1N2, CASK, CNKSR3, A2M, CASP9, ASPM, ASF1A

Column: 41467_2024_45902_MOESM10_ESM.xlsx-Tab3_GSEA_GMT_Gene_Set-Unnamed_464
Genes (27): WWOX, CDKN2B, GPAM, NLRP3, NFATC1, SLFN11, RBMX, RASA1, PLA2G2F, SLITRK3, KXD1, OLFML2A, LRRC3B, DPY19L2, TNFRSF21, OR1S1, USP15, PCDH7, MAPKAPK5, VDR, MAGEC3, ZMYM2, NAB1, ZCCHC10, FAM32A, HMGA1, TF

Column: 41467_2024_45902_MOESM10_ESM.xlsx-Tab3_GSEA_GMT_Gene_Set-Unnamed_465
Genes (28): RBX1, SDC2, ZNF92, CMIP, MRPL11, ABCB6, RGS17, KRT77, OTOP2, DR1, ITGA4, APOL2, DNM1, NFIC, RASA3, MDFIC, OR1S2, CDKN2C, OPA3, DEFB119, GPD2, PIK3AP1, EPHX1, PMM1, FAM50A, MAT2A, MAS1, RNF145

Column: 41467_2024_45902_MOESM10_ESM.xlsx-Tab3_GSEA_GMT_Gene_Set-Unnamed_466
Genes (28): PIK3C2B, RHOQ, OPHN1, DRD5, CHKA, RAB40B, LMNB1, MAS1L, HSBP1, TRIAP1, MICAL2, RCC1, AFG3L2, PLIN3, GRK3, THRAP3, RASGRF2, JTB, INTS9, RAX, CCT4, EIF2S2, DRAP1, BIRC2, NFKBIB, GPSM2, OR2AK2, SINHCAF

Column: 41467_2024_45902_MOESM10_ESM.xlsx-Tab3_GSEA_GMT_Gene_Set-Unnamed_467
Genes (28): CDH23, SLITRK1, RBCK1, GNG12, CNTFR, GDF15, GRB10, OR2AT4, ATP13A3, ARL14EP, PPP3CC, TCEA2, NDUFA13, OPTN, CIAO2B, EREG, VDAC1, PAPOLA, PIP4K2A, NLN, DRG1, RCL1, MBD3L1, AKR1B10, RPS18, AKR1C4, CPNE7, KIF11

Column: 41467_2024_45902_MOESM10_ESM.xlsx-Tab3_GSEA_GMT_Gene_Set-Unnamed_468
Genes (28): OSGEPL1, SHOX2, OASL, TMBIM4, MYO1C, SH3RF3, GRIK2, TSLIG3B, CTBS, LMNB1, NME1-NME2, BASP1, RFC2, GLMN, RELB, CBX8, RORA, USP10, B3GALT6, DSN1, OSBP2, DSC3, MRPL39, OR2C1, MBD3L2, EIF2S1, AKR1B15, PIP5K1B

Column: 41467_2024_45902_MOESM10_ESM.xlsx-Tab3_GSEA_GMT_Gene_Set-Unnamed_469
Genes (28): ZMYND8, OSBPL3, ZMIZ2, PIR, AATF, CDCA7L, RELN, NME2, MBL2, CASZ1, TIGD2, MRPL19, LEPR, CPN1, DTL, CA13, GRK5, TAF5L, TNPO3, OR2C3, CRYBA2, AQP3, EGR3, ANKFY1, FANCB, TYMS, FAM151B, RFC4

Column: 41467_2024_45902_MOESM10_ESM.xlsx-Tab3_GSEA_GMT_Gene_Set-Unnamed_470
Genes (27): RFC5, ACTA1, FLOT1, UBE2J1, OR2D2, CAPN15, MOB1A, NMNAT2, LAMB3, CLSPN, OLIG2, FANCC, CKAP4, GRM2, TERT, EPHA5, MSX1, OXCT1, RGS4, SLC25A11, SLC25A43, HPRT1, DTYMK, ADH7, MC2R, CCDC137, PKLR

Column: 41467_2024_45902_MOESM10_ESM.xlsx-Tab3_GSEA_GMT_Gene_Set-Unnamed_471
Genes (27): BOP1, RIN1, HOXA9, POC1A, ARMCX3, OR2D3, EIF4H, DUT, NMT1, PPTC7, MC3R, PKNOX2, NAA38, P2RY2, FHIP2A, PAX6, GRPEL1, NDFIP1, FANCD2, PANX2, SH3BP5, RFK, PIGM, PATZ1, LBX1, FHL3, CYP4F11

Column: 41467_2024_45902_MOESM10_ESM.xlsx-Tab3_GSEA_GMT_Gene_Set-Unnamed_472
Genes (28): ACVR1, PAFAH1B2, ENTPD4, ANK1, TRIM52, PPP6R3, SLC6A4, NOL11, IER5L, KRT81, PEX6, PLA1A, FANCL, FDFT1, OR2F1, GOT1L1, NTN1, NKX2-3, MC5R, NT5E, TFAP2E, GRSF1, DYNC1H1, RETREG2, OLFM1, RND3, RHEB, APOOL
